Paper: PMC7566600 (part 1 of 2)
Gene lists read by software from the paper's tables and supplementary files (Rummagene). Names were converted to human gene symbols, whatever the organism studied; row order is not kept.

Column: 41467_2020_18981_MOESM5_ESM.xlsx-WTAf_H2O2-Gene_name_Protein_Group
Caption: experiments described above were all carried out on free ADPr or a synthetically ADP-ribosylated H**2**  Supplementary Data 2
Genes (176): AHCTF1, ALKBH5, ASH1L, ASPH, ATAD2, ATRX, AVPI1, BAZ1A, BAZ1B, BAZ2A, BRD2, BZW1, C11orf68, C19orf53, CBX2, CBX4, CBX5, CBX8, CCDC86, CDCA8, CDK13, CENPV, CHAF1A, CHD1L, CHD2, CHTOP, CIRBP, CKAP2L, CTCF, DCAF13, DDX21, DDX24, DDX31, DDX3X, DDX46, DDX5, DDX50, DDX54, DDX56, DEK, DHX37, DIDO1, DIMT1, EHMT1, EIF4H, ENSA, EXOSC10, FEN1, FSAF1, GNL2, GPATCH11, GTF2E2, GTF2I, GTPBP4, H1-0, H1-2, H2BC14, H3-3A, HDGF, HELLS, HMGA1, HMGB1, HMGB2, HMGN1, HMGN2, HMGN3, HNRNPA0, HNRNPA1, HNRNPA2B1, HNRNPA3, HNRNPC, HNRNPL, HNRNPR, HNRNPU, HNRNPUL1, HP1BP3, INCENP, INTS3, JPT1, KDM2B, KHDRBS1, LENG1, LIG3, LMNA, MAP7D1, MAPRE1, MBD2, MBD4, MITD1, MKI67, MORF4L2, MPG, MTF2, MYBBP1A, NAT10, NELFE, NFATC2IP, NOL7, NOLC1, NPM1, NSD2, NTHL1, NUCKS1, NUMA1, NUSAP1, ORC1, P4HB, PABPN1, PARP1, PDIA3, PDS5B, PHIP, PIMREG, PITX1, POLDIP3, POP1, PPHLN1, PRPF31, RAD51AP1, RAI1, RAMAC, RBM15, RBM3, RBMX, REXO4, RFC1, RNF168, RPL11, RPL24, RPL5, RPS3A, RRP15, RRP7A, RRS1, RTF1, SAMD1, SARNP, SCAF11, SDAD1, SENP3, SERBP1, SERF2, SLTM, SNW1, SPIN1, SPTY2D1, SRFBP1, SRSF2, SRSF4, SSRP1, SUZ12, TAF15, TBCB, TENT4B, THYN1, TMSB4X, TOP1, TOP2A, TPX2, UHRF1, UTP11, UTP23, XRCC6, XRN2, YTHDC1, YY1, ZBTB7A, ZC3H3, ZCCHC7, ZNF174, ZNF362, ZNF512, ZNF512B, ZNF644, ZNF84, ZSCAN29

Column: 41467_2020_18981_MOESM5_ESM.xlsx-WTAf_H2O2-Gene_name_2
Caption: experiments described above were all carried out on free ADPr or a synthetically ADP-ribosylated H**2**  Supplementary Data 2
Genes (178): AHCTF1, ALKBH5, ASH1L, ASPH, ATAD2, ATRX, AVPI1, BAZ1A, BAZ1B, BAZ2A, BRD2, BZW1, C11orf68, C19orf53, CBX2, CBX4, CBX5, CBX8, CCDC86, CDCA8, CDK13, CENPV, CHAF1A, CHD1L, CHD2, CHTOP, CIRBP, CKAP2L, CTCF, DCAF13, DDX21, DDX24, DDX31, DDX3X, DDX46, DDX5, DDX50, DDX54, DDX56, DEK, DHX37, DIDO1, DIMT1, EHMT1, EIF4H, ENSA, EXOSC10, FEN1, FSAF1, GNL2, GPATCH11, GTF2E2, GTF2I, GTPBP4, H1-0, H1-2, H2BC14, H2BC21, H3-3A, HDGF, HELLS, HMGA1, HMGB1, HMGB2, HMGN1, HMGN2, HMGN3, HNRNPA0, HNRNPA1, HNRNPA2B1, HNRNPA3, HNRNPC, HNRNPL, HNRNPR, HNRNPU, HNRNPUL1, HP1BP3, INCENP, INTS3, JPT1, KDM2B, KHDRBS1, LENG1, LIG3, LMNA, MAP7D1, MAPRE1, MBD2, MBD4, MITD1, MKI67, MORF4L2, MPG, MTF2, MYBBP1A, NAT10, NELFE, NFATC2IP, NOL7, NOLC1, NPM1, NSD2, NTHL1, NUCKS1, NUMA1, NUSAP1, ORC1, P4HB, PABPN1, PARP1, PDIA3, PDS5B, PHIP, PIMREG, PITX1, POLDIP3, POP1, PPHLN1, PRPF31, RAD51AP1, RAI1, RAMAC, RBM15, RBM3, RBMX, REXO4, RFC1, RNF168, RPL11, RPL24, RPL5, RPS3A, RRP15, RRP7A, RRS1, RTF1, SAMD1, SARNP, SCAF11, SDAD1, SENP3, SERBP1, SERF2, SLTM, SNW1, SPIN1, SPTY2D1, SRFBP1, SRSF2, SRSF4, SSRP1, SUZ12, TAF15, TBCB, TENT4B, THYN1, TMSB4X, TOP1, TOP2A, TPX2, TRA2A, UHRF1, UTP11, UTP23, XRCC6, XRN2, YTHDC1, YY1, ZBTB7A, ZC3H3, ZCCHC7, ZNF174, ZNF362, ZNF512, ZNF512B, ZNF644, ZNF84, ZSCAN29

Column: 41467_2020_18981_MOESM5_ESM.xlsx-eAf_H2O2-Gene_name_Protein_Group
Caption: experiments described above were all carried out on free ADPr or a synthetically ADP-ribosylated H**2**  Supplementary Data 2
Genes (410): ACIN1, ACTL7A, ADNP, AEBP2, AHCTF1, ALKBH5, ALYREF, ANLN, AP1B1, AP1G2, APEX2, APTX, ARPIN, ASH1L, ASXL2, ATAD2, ATRX, AURKB, AVPI1, BAHD1, BAZ1A, BAZ1B, BAZ2A, BCLAF1, BCLAF3, BLM, BRAT1, BRD2, BUD23, BZW1, C11orf24, C11orf68, C11orf98, C19orf53, C2orf42, CALD1, CBX2, CBX3, CBX4, CBX5, CBX6, CBX8, CCDC137, CCDC86, CCNT1, CDCA2, CDCA8, CDK13, CDKN2AIP, CDT1, CDYL, CDYL2, CENPF, CENPV, CFDP1, CGAS, CHAF1A, CHAMP1, CHD1, CHD1L, CHD2, CHD3, CHD7, CHD9, CHERP, CHLSN, CHTOP, CKAP2L, CRKL, CTCF, CWC25, CXXC5, DCAF13, DDX17, DDX21, DDX24, DDX31, DDX39B, DDX3X, DDX42, DDX46, DDX5, DDX50, DDX52, DDX54, DDX56, DEK, DHX15, DHX33, DHX37, DHX38, DHX9, DIDO1, DIMT1, DIS3, DNAH17, DNAJC14, DNMT1, DNTTIP2, DTX2, EDF1, EHMT1, EIF1, EIF4A3, EIF4H, ELOA, ENSA, EXOSC10, FAM50A, FAM76B, FEN1, FLYWCH2, FOSL2, FSAF1, FYTTD1, GALE, GATAD1, GATAD2A, GCC2, GNL2, GPATCH11, GPATCH2, GTF2E2, GTF2F1, GTF2I, GTPBP4, H1-0, H1-10, H2BC14, H2BC17, H3-3A, H3C1, H4C1, HDGF, HDGFL2, HELLS, HLTF, HMG20B, HMGA1, HMGB1, HMGB2, HMGN1, HMGN2, HMGN3, HMGN5, HNRNPA0, HNRNPA1, HNRNPA2B1, HNRNPA3, HNRNPC, HNRNPL, HNRNPLL, HNRNPR, HNRNPU, HNRNPUL2, HOXC10, HOXC13, HP1BP3, IFI16, INAVA, INCENP, ISG20L2, JADE3, JARID2, JPT1, JRKL, KAT7, KDM2B, KHDRBS1, KIF20A, KIF22, KIF2C, KIFC1, KIN, KMT5B, KNOP1, LIG1, LIG3, LLPH, LMNA, MACIR, MAP7D1, MAPRE1, MATR3, MBD2, MBD4, MCM10, MDC1, MEAF6, MECP2, MEN1, MEPCE, MIS18BP1, MITD1, MKI67, MLLT3, MORF4L2, MPG, MPHOSPH10, MPHOSPH8, MPLKIP, MRTO4, MSH3, MSH6, MTA1, MTF2, MUS81, MYBBP1A, NABP2, NAT10, NELFE, NFATC2IP, NKRF, NOC4L, NOL12, NOL7, NOL8, NOLC1, NOP14, NOP2, NOP56, NPHP4, NPM1, NSD2, NSD3, NSDHL, NTHL1, NUCLEOLIN, NUMA1, NUSAP1, ORC1, ORC2, ORC4, P4HB, PABPN1, PARP1, PBRM1, PCLAF, PCMT1, PCNP, PCYT1A, PDE12, PDIA3, PDS5B, PES1, PHF19, PHF2, PHIP, PIMREG, PITX1, PNKP, POLA1, POLDIP3, POLR1G, POP1, POP4, PPHLN1, PPIA, PPIL4, PPM1D, PPM1G, PPP1R10, PRCC, PRDM2, PRDX1, PRKDC, PRPF3, PRPF31, PRPF38B, PRR3, PRRC2A, PRRC2C, RACGAP1, RAD51AP1, RAI1, RAMAC, RAN, RBBP6, RBM15, RBM28, RBMX, RBMXL1, REPIN1, REXO4, RFC1, RNASEH2B, RNF168, RNPS1, RPA1, RPA3, RPL11, RPL13, RPL17, RPL24, RPL27A, RPL29, RPL3, RPL31, RPL4, RPL5, RPL8, RPS3A, RPS4X, RRP12, RRP15, RRP1B, RRP7A, RRP9, RRS1, RTF1, SAFB, SAFB2, SAMD1, SARNP, SART1, SCAF1, SCAF11, SCMH1, SENP3, SERBP1, SERF2, SET, SETD2, SIRAL1, SLF2, SLTM, SMARCAD1, SMCHD1, SMNDC1, SNW1, SPATS2L, SPIN1, SPTY2D1, SRBD1, SRCAP, SRFBP1, SRSF1, SRSF2, SRSF4, SSRP1, SUN1, SUZ12, SZRD1, TAF15, TBCB, TCF20, TCOF1, TENT4B, TERF1, TFAP2A, THRAP3, THYN1, TICRR, TIMELESS, TMPO, TMSB4X, TOP1, TOP2A, TOP2B, TOX4, TP53BP1, TPX2, TRIM28, TRIP12, TRMT6, TXNRD2, UHRF1, USP36, USP48, UTP11, UTP23, VIRMA, WBP11, WDHD1, WIZ, WRNIP1, XPC, XRCC1, XRCC6, XRN2, YAF2, YTHDC1, YY1, ZBTB7A, ZC3H11A, ZC3H18, ZC3H3, ZC3H8, ZCCHC7, ZCRB1, ZFP1, ZFP62, ZNF148, ZNF174, ZNF24, ZNF276, ZNF280C, ZNF280D, ZNF281, ZNF362, ZNF384, ZNF512, ZNF512B, ZNF556, ZNF638, ZNF644, ZNF721, ZNF888, ZRANB2, ZSCAN29

Column: 41467_2020_18981_MOESM5_ESM.xlsx-eAf_H2O2-Gene_name_2
Caption: experiments described above were all carried out on free ADPr or a synthetically ADP-ribosylated H**2**  Supplementary Data 2
Genes (417): ACIN1, ACTG1, ACTL7A, ADNP, AEBP2, AHCTF1, ALKBH5, ALYREF, ANLN, AP1B1, AP1G2, APEX2, APTX, ARPIN, ASH1L, ASXL2, ATAD2, ATRX, AURKB, AVPI1, BAHD1, BAZ1A, BAZ1B, BAZ2A, BCLAF1, BCLAF3, BLM, BRAT1, BRD2, BUD23, BZW1, C11orf24, C11orf68, C11orf98, C19orf53, C2orf42, CALD1, CBX2, CBX3, CBX4, CBX5, CBX6, CBX8, CCDC137, CCDC86, CCNT1, CDCA2, CDCA8, CDK13, CDKN2AIP, CDT1, CDYL, CDYL2, CENPF, CENPV, CFDP1, CGAS, CHAF1A, CHAMP1, CHD1, CHD1L, CHD2, CHD3, CHD7, CHD9, CHERP, CHLSN, CHTOP, CKAP2L, CRKL, CTCF, CWC25, CXXC5, DCAF13, DDX17, DDX21, DDX24, DDX31, DDX39B, DDX3X, DDX42, DDX46, DDX5, DDX50, DDX52, DDX54, DDX56, DEK, DHX15, DHX33, DHX37, DHX38, DHX9, DIDO1, DIMT1, DIS3, DNAH17, DNAJC14, DNMT1, DNTTIP2, DTX2, EDF1, EHMT1, EIF1, EIF4A3, EIF4H, ELOA, ENSA, EXOSC10, FAM50A, FAM76B, FEN1, FLYWCH2, FOSL2, FSAF1, FYTTD1, GALE, GATAD1, GATAD2A, GCC2, GNL2, GPATCH11, GPATCH2, GTF2E2, GTF2F1, GTF2I, GTPBP4, H1-0, H1-10, H1-2, H2BC14, H2BC17, H2BC21, H3-3A, H3C1, H4C1, HDGF, HDGFL2, HELLS, HLTF, HMG20B, HMGA1, HMGB1, HMGB2, HMGN1, HMGN2, HMGN3, HMGN5, HNRNPA0, HNRNPA1, HNRNPA2B1, HNRNPA3, HNRNPC, HNRNPL, HNRNPLL, HNRNPR, HNRNPU, HNRNPUL2, HOXC10, HOXC13, HP1BP3, IFI16, INAVA, INCENP, ISG20L2, JADE3, JARID2, JPT1, JRKL, KAT7, KDM2B, KHDRBS1, KIF20A, KIF22, KIF2C, KIFC1, KIN, KMT2B, KMT5B, KNOP1, LIG1, LIG3, LLPH, LMNA, MACIR, MAP7D1, MAPRE1, MATR3, MBD2, MBD4, MCM10, MDC1, MEAF6, MECP2, MEN1, MEPCE, MIS18BP1, MITD1, MKI67, MLLT3, MORF4L2, MPG, MPHOSPH10, MPHOSPH8, MPLKIP, MRTO4, MSH3, MSH6, MTA1, MTF2, MUS81, MYBBP1A, NABP2, NAT10, NELFE, NFATC2IP, NKRF, NOC4L, NOL12, NOL7, NOL8, NOLC1, NOP14, NOP2, NOP56, NPHP4, NPM1, NSD2, NSD3, NSDHL, NTHL1, NUCLEOLIN, NUMA1, NUSAP1, ORC1, ORC2, ORC4, P4HB, PABPN1, PARP1, PBRM1, PCGF1, PCLAF, PCMT1, PCNP, PCYT1A, PDE12, PDIA3, PDS5B, PES1, PHF19, PHF2, PHIP, PIMREG, PITX1, PNKP, POLA1, POLDIP3, POLR1G, POP1, POP4, PPHLN1, PPIA, PPIL4, PPM1D, PPM1G, PPP1R10, PRCC, PRDM2, PRDX1, PRKDC, PRPF3, PRPF31, PRPF38B, PRR3, PRRC2A, PRRC2C, RAB11B, RACGAP1, RAD51AP1, RAI1, RAMAC, RAN, RBBP6, RBM15, RBM28, RBMX, RBMXL1, REPIN1, REXO4, RFC1, RNASEH2B, RNF168, RNPS1, RPA1, RPA3, RPL11, RPL13, RPL17, RPL24, RPL27A, RPL29, RPL3, RPL31, RPL4, RPL5, RPL8, RPS3A, RPS4X, RRP12, RRP15, RRP1B, RRP7A, RRP9, RRS1, RTF1, SAFB, SAFB2, SAMD1, SARNP, SART1, SCAF1, SCAF11, SCMH1, SENP3, SERBP1, SERF2, SET, SETD2, SIRAL1, SLF2, SLTM, SMARCAD1, SMCHD1, SMNDC1, SNW1, SPATS2L, SPIN1, SPTY2D1, SRBD1, SRCAP, SRFBP1, SRSF1, SRSF2, SRSF4, SSRP1, SUN1, SUZ12, SZRD1, TAF15, TBCB, TCF20, TCOF1, TENT4B, TERF1, TFAP2A, THRAP3, THYN1, TICRR, TIMELESS, TMPO, TMSB4X, TOP1, TOP2A, TOP2B, TOX4, TP53BP1, TPX2, TRA2A, TRIM28, TRIP12, TRMT6, TXNRD2, UHRF1, USP36, USP48, UTP11, UTP23, VIRMA, WBP11, WDHD1, WIZ, WRNIP1, XPC, XRCC1, XRCC6, XRN2, YAF2, YTHDC1, YY1, ZBTB7A, ZC3H11A, ZC3H18, ZC3H3, ZC3H8, ZCCHC7, ZCRB1, ZFP1, ZFP62, ZNF148, ZNF174, ZNF24, ZNF276, ZNF280C, ZNF280D, ZNF281, ZNF362, ZNF384, ZNF512, ZNF512B, ZNF556, ZNF638, ZNF644, ZNF721, ZNF888, ZRANB2, ZSCAN29

Column: 41467_2020_18981_MOESM5_ESM.xlsx-WTAf_UT-Gene_name_Protein_Group
Caption: experiments described above were all carried out on free ADPr or a synthetically ADP-ribosylated H**2**  Supplementary Data 2
Genes (8): ASPH, FMO5, HNRNPA1, HNRNPC, P4HB, PARP1, PDIA3, TOGARAM1

Column: 41467_2020_18981_MOESM5_ESM.xlsx-WTAf_UT-Gene_name_2
Caption: experiments described above were all carried out on free ADPr or a synthetically ADP-ribosylated H**2**  Supplementary Data 2
Genes (9): ASPH, FMO5, H2BC21, HNRNPA1, HNRNPC, P4HB, PARP1, PDIA3, TOGARAM1

Column: 41467_2020_18981_MOESM5_ESM.xlsx-eAf_UT-Gene_name_Protein_Group
Caption: experiments described above were all carried out on free ADPr or a synthetically ADP-ribosylated H**2**  Supplementary Data 2
Genes (51): ARPIN, ASPH, BAZ1B, CRKL, DDX3X, DHX15, DIMT1, ENO1, FEN1, GALE, GAPDH, H3-3A, H4C1, HINT1, HMGA1, HMGB1, HMGN1, HMGN2, HNRNPA0, HNRNPA1, HNRNPA2B1, HNRNPU, HSD17B4, LGALS1, LMNA, MSH6, NOLC1, NPM1, NSDHL, NUSAP1, P4HB, PARP1, PCMT1, PDIA3, PGK1, PHIP, PKM, RFC1, RPA1, RPA3, SENP3, SIRAL1, SMARCAD1, SORD, SSRP1, TKT, UGDH, USP36, XRN2, ZNF611, ZNRD2

Column: 41467_2020_18981_MOESM5_ESM.xlsx-eAf_UT-Gene_name_2
Caption: experiments described above were all carried out on free ADPr or a synthetically ADP-ribosylated H**2**  Supplementary Data 2
Genes (55): ACTG1, ARPIN, ASPH, BAZ1B, CRKL, DDX39B, DDX3X, DHX15, DIMT1, ENO1, FEN1, GALE, GAPDH, H2BC21, H3-3A, H3C1, H4C1, HINT1, HMGA1, HMGB1, HMGN1, HMGN2, HNRNPA0, HNRNPA1, HNRNPA2B1, HNRNPU, HSD17B4, LGALS1, LMNA, MSH6, NOLC1, NPM1, NSDHL, NUSAP1, P4HB, PARP1, PCMT1, PDIA3, PGK1, PHIP, PKM, RFC1, RPA1, RPA3, SENP3, SIRAL1, SMARCAD1, SORD, SSRP1, TKT, UGDH, USP36, XRN2, ZNF611, ZNRD2

Column: 41467_2020_18981_MOESM7_ESM.xlsx-5mg-Gene_Name_Protein_Group
Caption: the community for the identification of cellular ADP-ribosylome relies on large amounts of input material26,5**4**  Supplementary Data 4
Genes (370): ABL2, ACIN1, ADNP, AHCTF1, ALKBH5, ALYREF, ANLN, AP1B1, APEX2, APTX, ARPIN, ASH1L, ATAD2, ATRX, BAHD1, BAZ1A, BAZ1B, BAZ2A, BCLAF1, BCLAF3, BLM, BRD2, BZW1, C11orf68, C11orf98, C19orf53, C2orf42, CAGE1, CALD1, CBX2, CBX3, CBX4, CBX5, CBX8, CCDC86, CDCA2, CDCA8, CDK13, CDKN2AIP, CDYL2, CENPF, CENPV, CFDP1, CGGBP1, CHAF1A, CHAMP1, CHD1, CHD1L, CHD2, CHD9, CHERP, CHTOP, CIAPIN1, CIRBP, CKAP2L, CTCF, CWC25, CXCL14, CXXC5, DCAF13, DDX17, DDX21, DDX24, DDX31, DDX42, DDX46, DDX5, DDX50, DDX52, DDX54, DDX56, DEK, DHCR24, DHX37, DHX38, DIDO1, DIMT1, DMTN, DNAH6, DNAJC14, DNMT1, DNTTIP2, EBNA1BP2, EDF1, EHMT1, EIF4H, ELOA, ENSA, EXOSC10, FAM76B, FEN1, FGFR1, FOSL2, FSAF1, FYTTD1, GALNT2, GNL2, GPATCH11, GRIN2A, GTF2E2, GTF2F1, GTF2I, GTPBP4, H1-0, H1-10, H1-2, H1-4, H1-5, H2BC14, H3-3A, HELLS, HLTF, HMCES, HMG20B, HMGA1, HMGB2, HMGN1, HMGN2, HMGN3, HMGN4, HMGN5, HNRNPA0, HNRNPA1, HNRNPA2B1, HNRNPA3, HNRNPC, HNRNPL, HNRNPLL, HNRNPM, HNRNPR, HNRNPU, HNRNPUL1, HOXA5, HP1BP3, ILF3, INCENP, JARID2, JPT1, JPT2, KAT7, KDM2B, KHDRBS1, KIF1B, KIF20A, KIF22, KIF2C, KIFC1, KMT2B, KMT5B, KNOP1, LENG1, LIG1, LIG3, LMNA, MAP7D1, MAPRE1, MBD2, MBD4, MCM10, MDC1, MEAF6, MECP2, MEPCE, MIS18BP1, MITD1, MKI67, MORF4L2, MPG, MPHOSPH10, MPHOSPH8, MSH3, MSH6, MSRA, MTF2, MYBBP1A, MYNN, NABP2, NBAS, NCAN, NELFE, NFATC2IP, NKRF, NOL7, NOLC1, NOP14, NOP2, NOP56, NOP9, NPM1, NSD2, NSD3, NTHL1, NUCLEOLIN, NUFIP1, NUMA1, NUSAP1, ORC1, ORC4, P4HB, PABPN1, PAK1IP1, PARP1, PCGF1, PCGF3, PCLAF, PCMT1, PCNP, PDCD4, PDE7B, PDIA3, PDS5B, PES1, PHF19, PHF2, PHIP, PIMREG, PITX1, POLDIP3, POLR1G, POP1, POP4, PPHLN1, PPIL4, PPM1D, PPM1G, PRCC, PRDM2, PRDX1, PRKDC, PRPF31, PRPF38B, PRRC2A, PRRC2B, PRRC2C, PSIP1, RAB11A, RAB11B, RAB6C, RAB6D, RACGAP1, RAD51AP1, RAI1, RAMAC, RAN, RBBP6, RBM14, RBM15, RBM34, RBMX, RBMX2, RBMXL1, REPIN1, REXO4, RFC1, RFC4, RNASEH2B, RNF168, RNPS1, RPL11, RPL13, RPL24, RPL31, RPL4, RPL5, RPL8, RPS10, RPS3A, RPS4X, RRP12, RRP15, RRP1B, RRP7A, RRS1, RTF1, SAFB, SAFB2, SAMD1, SARNP, SART1, SCAF1, SCAF11, SCMH1, SENP3, SERBP1, SERF2, SET, SETD4, SIRAL1, SKIC3, SLTM, SMCHD1, SMNDC1, SNRNP70, SNW1, SPAST, SPATS2L, SPIN1, SPTY2D1, SRBD1, SRCAP, SRSF2, SRSF4, SSRP1, STARD13, SUN1, SUPT16H, SUZ12, TAF15, TBCB, TCF20, TCOF1, TEKT1, TFAP2A, THYN1, TICRR, TIMELESS, TMEM43, TMPO, TMSB4X, TOP1, TOP2A, TOP2B, TP53BP1, TPX2, TRIM28, TRIP12, TRMT6, TXNRD2, UHRF1, USP1, USP36, USP48, UTP11, UTP23, UTP25, VIRMA, WBP11, WDR54, WEE1, XPC, XRCC1, XRCC5, XRCC6, YBX3, YTHDC1, YY1, ZBTB7A, ZC3H11A, ZC3H3, ZC3H8, ZCCHC7, ZCRB1, ZFP62, ZNF148, ZNF174, ZNF24, ZNF280C, ZNF281, ZNF362, ZNF384, ZNF445, ZNF512, ZNF512B, ZNF556, ZNF638, ZNF644, ZNF766, ZNF84, ZNF888, ZSCAN29

Column: 41467_2020_18981_MOESM7_ESM.xlsx-5mg-Gene_Name
Caption: the community for the identification of cellular ADP-ribosylome relies on large amounts of input material26,5**4**  Supplementary Data 4
Genes (375): ABL2, ACIN1, ADNP, AHCTF1, ALKBH5, ALYREF, ANLN, AP1B1, APEX2, APTX, ARPIN, ASH1L, ATAD2, ATRX, BAHD1, BAZ1A, BAZ1B, BAZ2A, BCLAF1, BCLAF3, BLM, BRD2, BZW1, C11orf68, C11orf98, C19orf53, C2orf42, CAGE1, CALD1, CBX2, CBX3, CBX4, CBX5, CBX8, CCDC137, CCDC86, CDCA2, CDCA8, CDK13, CDKN2AIP, CDYL2, CENPF, CENPV, CFDP1, CGGBP1, CHAF1A, CHAMP1, CHD1, CHD1L, CHD2, CHD9, CHERP, CHTOP, CIAPIN1, CIRBP, CKAP2L, CTCF, CWC25, CXCL14, CXXC5, DCAF13, DDX17, DDX21, DDX24, DDX31, DDX39A, DDX42, DDX46, DDX5, DDX50, DDX52, DDX54, DDX56, DEK, DHCR24, DHX37, DHX38, DIDO1, DIMT1, DMTN, DNAH6, DNAJC14, DNMT1, DNTTIP2, EBNA1BP2, EDF1, EHMT1, EIF4H, ELOA, ENSA, EXOSC10, FAM76B, FEN1, FGFR1, FOSL2, FSAF1, FYTTD1, GALNT2, GNL2, GPATCH11, GRIN2A, GTF2E2, GTF2F1, GTF2I, GTPBP4, H1-0, H1-10, H1-2, H1-4, H1-5, H2BC11, H2BC14, H3-3A, H3C1, HELLS, HLTF, HMCES, HMG20B, HMGA1, HMGB1, HMGB2, HMGN1, HMGN2, HMGN3, HMGN4, HMGN5, HNRNPA0, HNRNPA1, HNRNPA2B1, HNRNPA3, HNRNPC, HNRNPL, HNRNPLL, HNRNPM, HNRNPR, HNRNPU, HNRNPUL1, HOXA5, HP1BP3, ILF3, INCENP, JARID2, JPT1, JPT2, KAT7, KDM2B, KHDRBS1, KIF1B, KIF20A, KIF22, KIF2C, KIFC1, KMT2B, KMT5B, KNOP1, LENG1, LIG1, LIG3, LMNA, MAP7D1, MAPRE1, MBD2, MBD4, MCM10, MDC1, MEAF6, MECP2, MEPCE, MIS18BP1, MITD1, MKI67, MORF4L2, MPG, MPHOSPH10, MPHOSPH8, MSH3, MSH6, MSRA, MTF2, MYBBP1A, MYNN, NABP2, NBAS, NCAN, NELFE, NFATC2IP, NKRF, NOL7, NOLC1, NOP14, NOP2, NOP56, NOP9, NPM1, NSD2, NSD3, NTHL1, NUCLEOLIN, NUFIP1, NUMA1, NUSAP1, ORC1, ORC4, P4HB, PABPN1, PAK1IP1, PARP1, PCGF1, PCGF3, PCLAF, PCMT1, PCNP, PDCD4, PDE7B, PDIA3, PDS5B, PES1, PHF19, PHF2, PHIP, PIMREG, PITX1, POLDIP3, POLR1G, POP1, POP4, PPHLN1, PPIL4, PPM1D, PPM1G, PRCC, PRDM2, PRDX1, PRKDC, PRPF31, PRPF38B, PRRC2A, PRRC2B, PRRC2C, PSIP1, RAB11A, RAB11B, RAB6C, RAB6D, RACGAP1, RAD51AP1, RAI1, RAMAC, RAN, RBBP6, RBM14, RBM15, RBM34, RBMX, RBMX2, RBMXL1, REPIN1, REXO4, RFC1, RFC4, RNASEH2B, RNF168, RNPS1, RPL11, RPL13, RPL24, RPL31, RPL4, RPL5, RPL8, RPS10, RPS3A, RPS4X, RRP12, RRP15, RRP1B, RRP7A, RRS1, RTF1, SAFB, SAFB2, SAMD1, SARNP, SART1, SCAF1, SCAF11, SCMH1, SENP3, SERBP1, SERF2, SET, SETD4, SIRAL1, SKIC3, SLTM, SMCHD1, SMNDC1, SNRNP70, SNW1, SPAST, SPATS2L, SPIN1, SPTY2D1, SRBD1, SRCAP, SRSF2, SRSF4, SSRP1, STARD13, SUN1, SUPT16H, SUZ12, TAF15, TBCB, TCF20, TCOF1, TEKT1, TFAP2A, THYN1, TICRR, TIMELESS, TMEM43, TMPO, TMSB4X, TOP1, TOP2A, TOP2B, TP53BP1, TPX2, TRIM28, TRIP12, TRMT6, TXNRD2, UHRF1, USP1, USP36, USP48, UTP11, UTP23, UTP25, VIRMA, WBP11, WDR54, WEE1, XPC, XRCC1, XRCC5, XRCC6, YBX3, YTHDC1, YY1, ZBTB7A, ZC3H11A, ZC3H3, ZC3H8, ZCCHC7, ZCRB1, ZFP62, ZNF148, ZNF174, ZNF24, ZNF280C, ZNF281, ZNF362, ZNF384, ZNF445, ZNF512, ZNF512B, ZNF556, ZNF638, ZNF644, ZNF766, ZNF84, ZNF888, ZSCAN29

Column: 41467_2020_18981_MOESM7_ESM.xlsx-10_mg-Gene_Name_Protein_Group
Caption: the community for the identification of cellular ADP-ribosylome relies on large amounts of input material26,5**4**  Supplementary Data 4
Genes (414): ADNP, AHCTF1, ALKBH5, ALYREF, ANLN, ANXA11, ANXA2, AP1B1, APEX2, APTX, ARF3, ARPIN, ASH1L, ATAD2, ATRX, BAHD1, BAZ1A, BAZ1B, BAZ2A, BCLAF1, BCLAF3, BLM, BRD2, BZW1, C11orf68, C11orf98, C19orf53, C1orf35, C1orf52, C2orf42, CALD1, CBX2, CBX3, CBX4, CBX5, CBX8, CCDC137, CCDC86, CCN1, CDCA2, CDCA7L, CDK13, CDKN2AIP, CDYL, CDYL2, CENPF, CENPV, CFDP1, CGAS, CHAF1A, CHD1, CHD1L, CHD2, CHD3, CHERP, CHTOP, CIAPIN1, CIRBP, CKAP2L, CRKL, CTCF, CWC25, CXXC5, DCAF13, DDX17, DDX21, DDX24, DDX31, DDX3X, DDX42, DDX46, DDX5, DDX50, DDX52, DDX56, DEK, DHX15, DHX33, DHX37, DIDO1, DIMT1, DLX1, DNAH6, DNAJC14, DNMT1, DNTTIP2, EBNA1BP2, EDF1, EHMT1, EIF4A3, EIF4H, ELL, ELOA, ENSA, ERCC6, EXOSC10, FAM133B, FAM76B, FANCE, FANCI, FEN1, FOSL2, FSAF1, FUS, FYTTD1, GALE, GART, GATAD2A, GNL2, GPATCH11, GPATCH2, GTF2E2, GTF2F1, GTF2I, GTPBP4, H1-0, H1-10, H1-2, H2AZ1, H2AZ2, H2BC14, H3-3A, HDGF, HELLS, HIRIP3, HMCES, HMG20B, HMGA1, HMGB2, HMGN1, HMGN2, HMGN3, HMGN4, HMGN5, HNRNPA0, HNRNPA1, HNRNPA2B1, HNRNPA3, HNRNPAB, HNRNPC, HNRNPL, HNRNPLL, HNRNPM, HNRNPR, HNRNPU, HNRNPUL1, HP1BP3, IFI16, ILF3, INCENP, JARID2, JPT1, JPT2, JRKL, KAT7, KDM2B, KDM5C, KDM5D, KHDRBS1, KIF20A, KIF22, KIFC1, KIN, KMT2B, KMT5B, KNOP1, LENG1, LIG1, LIG3, LMNA, LRRC1, MACIR, MAP7D1, MAPRE1, MATR3, MBD2, MBD4, MCM10, MDC1, MEAF6, MECP2, MEN1, MEPCE, MIS18BP1, MITD1, MKI67, MKX, MLLT3, MORF4L2, MPG, MPHOSPH10, MPHOSPH8, MPLKIP, MSH3, MSH6, MSRA, MTF2, MYBBP1A, NABP2, NELFE, NFATC2IP, NFIC, NIFK, NKRF, NOC4L, NOL12, NOL7, NOL8, NOLC1, NOP14, NOP16, NOP2, NOP56, NOP9, NOSIP, NPM1, NSD2, NSD3, NTHL1, NUCLEOLIN, NUMA1, NUSAP1, ORC1, ORC4, P4HB, PABPN1, PAK1IP1, PARD3, PARP1, PBRM1, PCLAF, PCMT1, PCNP, PDCD4, PDIA3, PDS5A, PDS5B, PES1, PGK1, PHF10, PHF19, PHF2, PHIP, PIMREG, PITX1, POLDIP3, POLR1G, POP1, POP4, PPAN, PPHLN1, PPIL4, PPM1D, PPM1G, PPP1CB, PRCC, PRDM2, PRDX1, PRKDC, PRPF3, PRPF31, PRPF38B, PRR3, PRRC2A, PRRC2C, PSIP1, RACGAP1, RAD51AP1, RAI1, RAMAC, RAN, RBBP6, RBM15, RBM34, RBMX, RBMX2, RBMXL1, RCN1, RECQL, REPIN1, REXO4, RFC1, RFC4, RNF168, RNPS1, RPL11, RPL13, RPL24, RPL26, RPL27A, RPL3, RPL31, RPL32, RPL4, RPL5, RPL8, RPS19BP1, RPS3A, RPS4X, RPS5, RRP12, RRP15, RRP1B, RRP36, RRS1, RSL1D1, RTF1, SAFB, SAFB2, SAMD1, SARNP, SART1, SCAF1, SCAF11, SCMH1, SENP3, SERBP1, SERF2, SET, SETD4, SHPRH, SIRAL1, SKIC3, SLF2, SLTM, SMARCA5, SMNDC1, SNRNP70, SNW1, SPAST, SPATS2L, SPIN1, SPTY2D1, SRBD1, SRCAP, SRP68, SRSF2, SRSF4, SSRP1, STARD13, SUN1, SUPT16H, SUZ12, SZRD1, TAF15, TBCB, TCF20, TCOF1, TERF1, TFAP2A, THRAP3, TICRR, TIMELESS, TMPO, TMSB4X, TOMM70, TOP1, TOP2A, TOP2B, TOX4, TP53BP1, TPX2, TRANK1, TRIM28, TRIP12, TRMT6, UBR5, UHRF1, USP36, USP48, UTP11, UTP23, VIRMA, WBP11, WIZ, XPC, XRCC1, XRCC5, XRCC6, YBX3, YTHDC1, YY1, ZBTB7A, ZC3H11A, ZC3H3, ZC3H8, ZCCHC7, ZCRB1, ZFP62, ZMYM4, ZNF148, ZNF219, ZNF24, ZNF276, ZNF280C, ZNF281, ZNF302, ZNF362, ZNF384, ZNF512, ZNF512B, ZNF556, ZNF629, ZNF638, ZNF644, ZNF689, ZNF723, ZNF766, ZNF768, ZNF776, ZNF84, ZNF888, ZNRD2, ZSCAN29
